Gene lists read by software from the paper's tables and supplementary files (Rummagene). Names were converted to human gene symbols, whatever the organism studied; row order is not kept.

Genes (52): ACTR3 ADCK2 AP1B1 ARHGAP1 ARPC3 ATP6AP2 CASP14 CCDC144A COLEC10 DDX24 DDX56 DNAJC5 EEF1A1 F9 FARSB FGD4 GNAQ GPX3 GYPA HECTD4 IMMT KALRN LEFTY2 LMNA MAST4 MYO18B NDUFAB1 NSL1 PCLO PHB2 PLD5 PLOD2 PPIB PSMB1 PTPRK S100A11 SEC61A2 SERPINA3 SERPINF2 SERPINH1 SKAP2 SLC44A1 SMARCAL1 SPOP SSH3 TRANK1 UBE2O VPS13A VPS37B ZCCHC8 ZSWIM9 ZW10
Column: ccr-22-0569_supplementary_data_suppsd.docx-0-EV_proteins
Caption: Click here for additional data file

Genes (24): ARHGAP1 CD53 DDX24 DDX56 EEF1A1 F9 FAHD1 FARSB FBLN1 GAA GNAQ GPX3 HECTD4 HRG KMT2A MYH14 PHB2 SPOP STXBP3 TGFB1I1 TLN2 TRANK1 UBE2O VPS37B
Column: ccr-22-0569_supplementary_data_suppsd.docx-1-EV_proteins
Caption: Click here for additional data file

Genes (9): DDX56 KALRN LNPEP SERPINH1 SPOP SSH3 STXBP5 VPS13A VPS37B
Column: ccr-22-0569_supplementary_data_suppsd.docx-2-SIRT_sorafenib_responders_follow-up_baseline
Caption: Click here for additional data file

Paper: PMC9433961
